Paper: PMC11810791
Gene lists read by software from the paper's tables and supplementary files (Rummagene). Names were converted to human gene symbols, whatever the organism studied; row order is not kept.

Column: 41388_2024_3212_MOESM5_ESM.xlsx-Sheet1-309_Convergent_Polyploid_Genes_Between_MDA-MB-231_and_PC3_Cell_Lines
Genes (235): PI3 KRT34 KLHL29 H4C15 MMP10 SLC9A7 PARM1 ZNF493 DNAH1 PWWP2B ALOX5AP NBEA ABCG2 USP31 NDUFV2 SLPI RND1 SNX30 C3 LHFPL2 VPS13D CTSS GPRASP1 IQCN FBN1 ADGRF4 GOLGA8B RASGEF1B MMP3 FBXW10B PTPRK MEGF6 CACNB4 APBB3 TMEM229B ABCC3 NTN4 ABCC9 SERPINB2 SIPA1L2 KRTAP21-2 DIO2 HSF4 TP53INP1 ARID3B FOXO1 ZHX2 SHH P2RY6 HECA PDE2A H2AC19 PGM2L1 MMP1 GCNT4 AXIN2 PRDM1 PTPRB DOCK3 NEK10 SLC2A11 LMTK2 OBSCN TP53INP2 MNMIP1 MAPK10 CELSR3 H2BC21 MMP13 SPINK1 ATOSA PMEPA1 ANGPTL4 ZNF583 RSAD2 FOXO3B GPNMB DGKI CLSTN3 IRF2BP2 SYT11 SEZ6L2 SPOCK1 NAV2 CNNM3 H4C8 TAF7L VEGFA FGF13 ROBO4 DCAF4L1 XDH C1S TMEM86A SCG5 IRS2 SLC25A45 MT-ND6 TRAF1 EFNB2 GAREM1 BIRC3 GLCCI1 L1CAM MTHFR CSF1 DDIT3 NPIPA1 ZNF10 CHRNA1 DHRS2 PLA2G4C RAB11FIP3 PIK3IP1 KDM7A PATL2 KCNJ15 RGL1 HLA-B CEACAM1 LUM HSPB8 ZNF783 ANGPT1 ARRDC4 AMY2B OTUD1 CLCN5 KLF7 LAMA1 GADD45G AMTN VGLL3 LSMEM1 LBH TTLL3 TMEM181 ICAM1 SYDE2 AHNAK2 SPRED3 MEI1 LZTS3 EPHB2 COL27A1 PAX8 LTB4R LAMB3 BMP1 SLC25A27 SOX4 AKAP6 MAST4 SAMD9L OAS1 ZBTB10 ODAPH NATD1 TNKS PLXNA2 METRNL GRB10 MAPKAPK2 TNFAIP3 COL7A1 SAA2 ABCA2 JARID2 TNFRSF9 MYH15 LAMC2 PPM1H HECW2 NEO1 COL5A1 BMF TIPARP TRIB1 NFE2L1 TRANK1 CYP1B1 SH3PXD2A ARHGEF40 C7orf57 SAA1 TIGAR ARMH1 ATP7A SELPLG RORA APAF1 TLCD2 LHFPL5 SUN3 LRP1 IL4I1 CHST3 TMEM132A CFAP70 FLVCR2 PTPRR MMP2 PLXNA3 MRC2 DDR2 FOLR1 SLC26A7 CHD7 STOX2 DCLK2 ITGA2 CDYL2 GIPR ATOSB L3MBTL1 RNF103-CHMP3 FN1 CEMIP2 KCNQ3 SLC45A4 COL4A1 ADAM19 H2AC18 ZNF814 MANBA ARSA TGFBI NEURL3 H2BC4 KCNC4 ZNF605 PTGS2 ARL14 TMEM170B ABAT
